Paper: PMC8878617
Gene lists read by software from the paper's tables and supplementary files (Rummagene). Names were converted to human gene symbols, whatever the organism studied; row order is not kept.

Column: jpm-12-00198.nxml--Gene
Caption: a healthy subject while the other four individuals were MFS patients. As shown in **Table 5**  Rare variants on MFS candidate genes shared in MFS family cohort11TTNALAS1BBXPOMT1ACACBSPINT1FBN1 #CTSACHRNA4
Genes (9): FBN1, ALAS1, CHRNA4, TTN, SPINT1, POMT1, BBX, ACACB, CTSA
